Gene lists read by software from the paper's tables and supplementary files (Rummagene). Names were converted to human gene symbols, whatever the organism studied; row order is not kept.

Genes (6): CAVIN2, MATN1, RHD, SRSF1, TEC, TNXB
Column: 12903_2022_Article_2414.nxml--ΔE
Caption: and standard deviations of each bleaching group for each resin were shown in Table **3**  Mean values ± standard deviations of ΔWID1 and ΔWID2Bleaching methodHPCMPSDRFBFRHDBBRTECSF2eXPXBVBF

Genes (7): CAVIN2, HP, MATN1, RHD, SRSF1, TEC, TNXB
Column: 12903_2022_Article_2414.nxml--Material
Caption: and standard deviations of each bleaching group for each resin were shown in Table **3**  Mean values ± standard deviations of ΔWID1 and ΔWID2Bleaching methodHPCMPSDRFBFRHDBBRTECSF2eXPXBVBF

Paper: PMC9464385
